Paper: PMC9463145
Gene lists read by software from the paper's tables and supplementary files (Rummagene). Names were converted to human gene symbols, whatever the organism studied; row order is not kept.

Column: 41398_2022_Article_2142.nxml--Unnamed_0
Caption: The 95% CIs for differences in cluster inflammatory marker means indicated cluster **2**  Difference in cluster inflammatory marker means, 95% CIIFN-γIL-10IL-6RAIL-8A2MIL-6sVCAM-1IL-1RT2TNF-αCRPIL-1RT1sICAM-1IL-2RACD93suPARTNFR1TNFR2
Genes (10): A2M, CD93, CRP, IL10, IL1R1, IL1R2, IL6, IL6R, TNFRSF1A, TNFRSF1B

Column: 41398_2022_2142_MOESM1_ESM.docx-0-Inflammatory_Marker
Caption: Plasma concentrations of IFN-γ, TNF-α, interleukin-**1**  Supplemental Material
Genes (13): CD93, CRP, ICAM1, IL10, IL13, IL1R1, IL1R2, IL2, IL4, IL6, IL6R, TNFRSF1A, TNFRSF1B

Column: 41398_2022_2142_MOESM1_ESM.docx-1-Inflammatory_Marker
Caption: Plasma concentrations of IFN-γ, TNF-α, interleukin-**1**  Supplemental Material
Genes (11): A2M, CD93, CRP, ICAM1, IL10, IL1R1, IL1R2, IL6, IL6R, TNFRSF1A, TNFRSF1B

Column: 41398_2022_2142_MOESM1_ESM.docx-5-Biomarker; 41398_2022_2142_MOESM1_ESM.docx-5-Biomarker_1; 41398_2022_2142_MOESM1_ESM.docx-6-Biomarker
Caption: Plasma concentrations of IFN-γ, TNF-α, interleukin-**1**  Supplemental Material
Genes (9): A2M, CD93, CRP, IL10, IL2RA, IL6, IL6R, TNFRSF1A, TNFRSF1B
